Paper: PMC4775085
Source: Rummagene, which extracts columns of genes from supplementary tables. Genes are given as human symbols even where the study used another organism, and not in the table's order.

Column: v1.xml-Table_2-HDAC_isozyme_IC50_nM
Genes (11): HDAC1 HDAC10 HDAC11 HDAC2 HDAC3 HDAC4 HDAC5 HDAC6 HDAC7 HDAC8 HDAC9
